Paper: PMC12736080
Source: Rummagene, which extracts columns of genes from supplementary tables. Genes are given as human symbols even where the study used another organism, and not in the table's order.

Column: molecules-30-04739.nxml-Table_1-Symbol
Genes (11): CCL13, CCL2, CSF2RB, CXCL16, IGF1, IGF2, IGFBP5, IL5, LEPR, MMP9, PF4
